Paper: PMC7821758
Gene lists read by software from the paper's tables and supplementary files (Rummagene). Names were converted to human gene symbols, whatever the organism studied; row order is not kept.

Column: peerj-09-10594-s010.csv--Hub_gene
Caption: plug-in were used to calculate the importance of node (gene) in the PPI network (**Table S9**)  Hub genes identified by 9 topological analysisIncluding scores from 9 topological analysis algorithms for each gene in PPI network. The row corresponds to gene, and the column corresponds to algorithm. Each value represents a score  Click here for additional data file
Genes (164): TOP2A CBX1 CDK4 NASP TACC3 LRRC59 SKP2 CENPQ LIG1 SMC2 HAUS6 E2F1 FARSB IFT25 MDC1 CKS2 AURKA PARP2 MCM6 ITGB3BP CENPW KNSTRN HMGB2 CDKN2C RNF34 TDP1 CDK2 TUBG1 DNMT1 RRM2 DSN1 STIP1 STMN1 ZWINT CPSF3 RNASEH1 GLRX3 TUBA1B RFC2 POLD1 LRR1 RMI2 CDT1 CKAP5 NUSAP1 USP1 NCAPD2 TK1 NUP43 DDX55 SAE1 UTP18 DENR CSE1L RHNO1 RUVBL1 DPH2 MND1 MIS18A MSH6 EIF2B1 RRM1 MYBL2 CKAP2 EXO5 TIPIN MAST2 NAE1 ATIC RACGAP1 MSH2 NDE1 MYO19 TRMT6 RBM19 MCM2 CENPU POC1A CC2D1B MCM4 FUS GEMIN2 PPIA TCF19 DONSON NRAS CDKN3 CMSS1 PARS2 GINS2 RBBP4 MARCKS PPP1CC CHAF1A TPX2 EIF2B4 NUP85 DNAJB6 ECT2 POLA2 MUTYH GTPBP4 RMI1 TAF1B ABCF2 MASTL SLC35B1 KPNA2 LMNB1 DDX20 FEN1 VRK1 HSPA14 MCM5 CNOT10 RAD51AP1 CDCA4 ALG6 NDC1 HAUS5 NRM DEK HSF2 PTTG1 TYMS CDC20 PSRC1 HNRNPA3 MGME1 TAF5 POLD3 HAUS1 NUP107 PCNA PPM1G SSB H2AZ1 CCT6A TIMELESS SFR1 PRIM1 RNASEH2A SLBP EIPR1 NOP58 UBE2T RFC3 TPRKB PHF19 MPHOSPH6 SUV39H2 RFC5 DNAJC2 DCLRE1B AGTRAP FANCG MTHFD1L DDX51 MCM3 SPAG5 NUP188 ZNHIT3 UBE2C INCENP
